Gene lists read by software from the paper's tables and supplementary files (Rummagene). Names were converted to human gene symbols, whatever the organism studied; row order is not kept.

Genes (16): IL13, VEGFA, IL4, IL17A, CCL5, IL1RN, IL5, IL7, IL6, CXCL10, IL15, IL10, CCL2, TNF, IL2, IL9
Column: 41514_2026_412_MOESM6_ESM.xlsx-cytokine_demographic_associatio-outcome; 41514_2026_412_MOESM6_ESM.xlsx-sex_within_ageGroup-outcome; 41514_2026_412_MOESM7_ESM.xlsx-virome_vs_cytokine_results-cytokine; 41514_2026_412_MOESM7_ESM.xlsx-stratified_analysis_results-outcome

Paper: PMC13642248
